Paper: PMC12293375
Source: Rummagene, which extracts columns of genes from supplementary tables. Genes are given as human symbols even where the study used another organism, and not in the table's order.

Column: cells-14-01113.nxml-Table_1-Sirtuin; cells-14-01113.nxml-Table_2-Sirtuin; cells-14-01113.nxml-Table_3-Sirtuin; cells-14-01113.nxml-Table_4-Sirtuin
Genes (7): SIRT5, SIRT1, SIRT4, SIRT3, SIRT7, SIRT2, SIRT6
